Paper: PMC9668227
Gene lists read by software from the paper's tables and supplementary files (Rummagene). Names were converted to human gene symbols, whatever the organism studied; row order is not kept.

Column: 42979_2022_Article_1455.nxml--SUS_TLX
Caption: of the unweighted TLX scores for each subscale and the overall TLX score (Table **7**)  NASA-TLX subscale scoresXP2C1C2C3C4C5C6C7M
Genes (5): C3, C4A, C5, C6, C7

Column: 42979_2022_Article_1455.nxml--CD
Caption: of the unweighted TLX scores for each subscale and the overall TLX score (Table **7**)  NASA-TLX subscale scoresXP2C1C2C3C4C5C6C7M
Genes (6): C2, C3, C4A, C5, C6, C7
